Paper: PMC11551378
Gene lists read by software from the paper's tables and supplementary files (Rummagene). Names were converted to human gene symbols, whatever the organism studied; row order is not kept.

Column: pnas.2408345121.sd12.xlsx-Figure_1-Unnamed_0; pnas.2408345121.sd13.xlsx-Figure_S2-Unnamed_0
Genes (11): EHD4 POLA1 POMT2 PRKAR2B RER1 RHBDL1 SLC9B2 SNX33 SYT10 USP22 VEGFA

Column: pnas.2408345121.sd13.xlsx-Figure_S5-Unnamed_0
Genes (24): ARB2A BARX1 CDH20 CLRN2 CPA4 EHD4 KCNQ5 LYSMD3 MORC3 MUC16 NUP210L PNMA8A POLA1 POMT2 PRKAR2B RER1 RHBDL1 SENP5 SKP1 SLC9B2 SNX33 SYT10 USP22 VEGFA
